Source: Rummagene, which extracts columns of genes from supplementary tables. Genes are given as human symbols even where the study used another organism, and not in the table's order.

Genes (93): PABPC1, ZFP36, RANBP2, NSF, ATP2A2, KTN1, BMS1, BAZ2B, C1D, LARP1, SUPT6H, SUZ12, RPS19BP1, SLC4A1AP, MRPL41, SART3, COL14A1, LONP1, ZFC3H1, MDC1, L1TD1, SRBD1, CARS1, EIF4G1, EEF2, HTATSF1, ADD3, IFI16, RPS16, HNRNPUL2, TDRD7, DDX46, SSRP1, SRSF1, DDX10, LRRFIP2, POLR2D, DHX9, ARHGEF28, POP7, EIF2AK3, XAB2, ATXN1, UPF1, SMG1, IPO8, MANF, HSP90B1, TDRD1, CSTF3, TXNL4A, SMG6, FASTKD2, KHDRBS3, RBFOX1, RIDA, SRSF7, RBMY1A1, NUCLEOLIN, MPHOSPH10, PNISR, ELAVL2, DDX23, SNRNP200, DROSHA, ZFR, SRP14, EIF3J, GIGYF2, DDX1, SRSF2, CDK11B, WDR43, DNMT1, ESF1, STK10, SART1, SNU13, TCERG1, SARNP, RPS15A, HNRNPA1, IARS1, CCAR1, EIF4B, ZRANB2, EIF4ENIF1, SNRPA, PMS1, TPD52L2, SEC63, NONO, RTF1
Column: Table_1.xlsx-Sheet1-PROTEIN
Caption: Click here for additional data file

Paper: PMC9176206
